Gene lists read by software from the paper's tables and supplementary files (Rummagene). Names were converted to human gene symbols, whatever the organism studied; row order is not kept.

Genes (9): WDR4, SCUBE3, RABGAP1, PCNT, SMARCAL1, SKIC3, GHSR, NSD2, SRCAP
Column: EMS197877.nxml-Table_2-Gene

Paper: PMC7616538
